Paper: PMC8278285
Source: Rummagene, which extracts columns of genes from supplementary tables. Genes are given as human symbols even where the study used another organism, and not in the table's order.

Column: fimmu-12-696784.nxml--Cytokine
Caption: proteins in AD, the results of studies carried out to date are summarized in **Table 1**  AD-related cytokines in modulation of TRP channelsIL-1βTNF-αIL-6IL-17TGF-βIL-4IL-13IL-25IL-31IL-33TSLP
Genes (6): TSLP, IL31, IL6, IL13, IL17A, IL4
